Paper: PMC8944133
Source: Rummagene, which extracts columns of genes from supplementary tables. Genes are given as human symbols even where the study used another organism, and not in the table's order.

Column: 12884_2022_Article_4504.nxml--Gene
Caption: Methylation levels of the GR (NR3C**1**)  Data of the genes detected for methylationNR3C1NR3C2MTNR1AMTNR1BDRD1DRD2RASGRF1RASGRF2
Genes (8): DRD1, DRD2, MTNR1A, MTNR1B, NR3C1, NR3C2, RASGRF1, RASGRF2
